Paper: PMC4511085
Source: Rummagene, which extracts columns of genes from supplementary tables. Genes are given as human symbols even where the study used another organism, and not in the table's order.

Column: v1.xml-Table_3-Unnamed_1
Genes (12): MYO7A, TECTA, TMPRSS3, COCH, COL11A2, MYH9, OTOF, POU3F4, SLC26A4, WFS1, DIAPH1, STRC
